Source: Rummagene, which extracts columns of genes from supplementary tables. Genes are given as human symbols even where the study used another organism, and not in the table's order.

Genes (5): ABCB1, ATAD3A, FOXO3, YES1, ZBTB7A
Column: fonc-12-988956.nxml--Targets
Caption: signaling pathways and other gene responsible for chemotherapy resistance under hypoxia are summarized in **Table 3**  hypoxia related gene targets and mechanisms induced chemotherapy resistance in HCCATAD3AYesFOXO3Unknowncarbonyl reductase1 (CBR1)ABCB1GLUT1/3NF-KB axisFBI-1

Paper: PMC9705776
